Source: Rummagene, which extracts columns of genes from supplementary tables. Genes are given as human symbols even where the study used another organism, and not in the table's order.

Genes (6): CD33, CD7, IL3RA, TNFRSF17, CD19, CD22
Column: main.nxml-Table_2-Target

Paper: PMC11525228
